Source: Rummagene, which extracts columns of genes from supplementary tables. Genes are given as human symbols even where the study used another organism, and not in the table's order.

Genes (10): ANXA1 CD59 CFD CST3 GAPDH LEAP2 LY96 MBL2 NINJ1 SERPING1
Column: mmc1.docx-0-Gene_name

Genes (487): AARS2 AARSD1 ABCA8 ABCB11 ABCC3 ABCG2 ABI2 ACSBG2 ACSM5 ACTA1 ACTN1 ACTN2 ACYP2 ADAMTS13 ADH1C ADNP AFTPH AGO2 AIG1 AKTIP AMER2 ANAPC4 ANKS1A ANPEP AP1S3 AP2S1 APOA1 ARFGAP3 ARFIP1 ARPC4 ARPC5L ASXL1 ATCAY ATP5ME ATP7B ATRN BCLAF1 BCS1L BET1L BID BMS1 BNIP2 BOD1 BRAP C10orf90 C11orf96 C1orf116 C7 CABIN1 CACHD1 CAMLG CAPZB CASP6 CASTOR2 CBR4 CBX5 CCDC137 CCDC167 CCDC90B CCNT1 CD151 CD38 CD59 CD63 CD82 CDC26 CDC37L1 CDC42EP1 CDC42SE1 CDC42SE2 CDV3 CELSR1 CEMIP CEMIP2 CEP57 CFAP20 CHCHD6 CHRNB4 CHTOP CKMT1B CLDN1 CLYBL CNEP1R1 CNOT12 COBL COBLL1 COL6A3 COLGALT1 COQ10B CPNE2 CRLF3 CRLS1 CSNK1D CTSK CTTN CWC15 CYB561A3 CYB561D2 CYP3A5 CYTH3 DAG1 DAP DDX20 DEPTOR DPF3 DPP8 DPYSL2 DVL2 DYM EAF2 EDNRB EFR3B EI24 EIF2B4 EIF4B EIF4ENIF1 EIF4H ENSA ENTPD5 ENTPD6 EPB41 ERN1 ESAM EVI5 EXOC3L4 F10 FAIM FAM20C FAM32A FASTKD1 FCRL4 FHL2 FHOD1 FIG4 FSAF1 FYN FYTTD1 FZD10 GAA GALNT11 GATA6 GATD3 GCDH GCGR GEMIN6 GGPS1 GLB1L GLMN GNG2 GNPDA1 GOLGA7 GPC4 GPHN GPRC5C HACD2 HDAC8 HELB HELZ HMGA1 HMGCS2 HMGN1 HNRNPA3 HNRNPM HOMER2 HOPX HPF1 IGLL1 IMMP1L ING1 INIP INPP1 INTS12 IRF2 ITGA2 ITGA9 KBTBD11 KCNK7 KDM5B KDM8 KLHL14 KRT3 KRT7 KRT8 KSR1 LAMTOR1 LARP4B LGALS3 LIMA1 LIMD1 LIMK2 LIN54 LIPE LLPH LMF2 LPCAT1 LRAT LRP4 LSM14A LYAR LYSMD3 LYST M6PR MACF1 MAGI2 MANBA MAP3K4 MAP3K5 MAP4 MAP7D2 MAPKAP1 MAVS MAZ MBD2 MBD4 MBIP MBNL2 MBNL3 MBP MCAM ME1 MED19 MED24 MED30 MED6 METTL3 MGA MICU2 MIF4GD MLX MMP15 MOG MPST MRPL18 MRPL20 MRPL3 MRPL30 MRPL40 MRPL50 MRPL51 MRPS10 MRPS18A MRTFB MTDH MTERF4 MTFR1L MTHFD1L MVB12A MVP MYDGF MYG1 MYO7A MYSM1 NABP1 NAE1 NAP1L1 NDUFAF6 NDUFC2 NEIL1 NEMP1 NFKBIE NID1 NOC4L NQO1 NRDE2 NRXN1 NUBP2 NUDT6 NUDT7 NUP107 NUP153 ODF2 OGFOD3 OPTN OSTC PAK1IP1 PAN3 PARP4 PCNP PDAP1 PDCD11 PDCD2 PDHX PDP2 PECAM1 PECR PEX26 PFKFB2 PFN2 PGAP2 PHYHD1 PI4K2B PLA2G7 PLA2R1 PLCG1 PLEKHA7 PLEKHM2 PLPP1 PLXNA1 PMM1 POGLUT1 POLDIP3 POLR2D POLR2H POLR2K POM121C POMK POSTN PPM1B PPP1R1A PROC PRR15L PRRC2C PTK7 PTRH2 PTTG1IP PUM1 PWP2 RAB32 RAB35 RAB5A RAD1 RALB RALGAPB RALGPS2 RANBP3 RAP2A RBBP6 RBM17 RBMXL1 RCCD1 RHOC RMDN3 RNF170 RPL30 RPL39L RPLP1 RPS15 RRAGD RREB1 RSBN1L RSRC2 RTF2 RTN1 RUNDC1 S100A10 SAP30BP SARNP SCARB1 SCO1 SEC31A SEC61G SELENOS SERBP1 SFXN3 SGF29 SH2B1 SH3BGRL2 SLA2 SLC16A5 SLC17A5 SLC25A17 SLC25A21 SLC30A1 SLC38A12 SLC5A1 SLC6A2 SLC6A4 SLC6A6 SLC7A5 SLCO2A1 SMAD1 SMARCA1 SMIM8 SMPDL3B SNRPD1 SNTB2 SNX29 SON SORBS1 SORBS2 SP3 SPDL1 SPINK5 SRPK2 SRSF5 SS18 SSR1 STAB1 STAT5A STAU1 STMN2 STOM STOML1 SULT6B1 SUPT16H SYAP1 SYCP1 SYNGR3 SYNPO TAF15 TAGLN3 TANK TBC1D2 TBX18 TCEA3 TCOF1 TDP1 TELO2 TEX10 TFEB TGM2 THEMIS2 THRAP3 THRSP THSD7A TIMM23B TLK1 TMEM115 TMEM161A TMEM167B TMEM208 TMEM263 TMEM35B TMEM65 TMEM94 TMEM97 TMX2 TNFAIP8 TNPO2 TOP2A TPD52 TPD52L2 TPK1 TPP1 TPTE TRAF3 TRAPPC2 TRIM14 TRIM47 TRIR TRIT1 TRMT13 TSC22D4 TSPAN17 TSPAN18 TSPAN4 TTC27 TTPAL TTYH3 TUBB3 TVP23B TXN2 TYK2 UBA52 UBAP2L UBXN7 ULK2 UPF3A UQCR11 URI1 UTP18 UTP3 VAMP7 VEZF1 WASF3 WASHC1 WDR12 WDR3 XPO6 YBX3 YIPF1 YIPF6 YLPM1 ZBTB35 ZC3H14 ZC3H7A ZCCHC7 ZCCHC8 ZDHHC13 ZDHHC20 ZFC3H1 ZFX ZNF148 ZNF212 ZNF302 ZNF326 ZNF706
Column: mmc5.xlsx-Sheet1-Gene

Paper: PMC13583755
